Paper: PMC9157258
Gene lists read by software from the paper's tables and supplementary files (Rummagene). Names were converted to human gene symbols, whatever the organism studied; row order is not kept.

Column: mmc6.xlsx-Eif3B-co-IP-Unnamed_1
Caption: Multimedia component 6
Genes (222): KPNA2 HNRNPK FKBP8 NDUFB6 FAU RPL34 PDAP1 RPS2 LSM14B PAF1 FXR1 RBM39 RABL6 ANP32A TMPO RPL23 RPL27A DDB1 RPL6 RBM26 LSM4 HNRNPA0 LUC7L EIF3M RPS19 NUDT21 IQGAP1 RPL4 CPSF7 HSD17B12 ABCF1 SKIC8 ZRANB2 RPSA SLC25A3 SF3B2 RPS6 GFPT1 CFDP1 NOP58 RPL3 ITGAV EIF3I HNRNPA2B1 RPL35A EIF5B SRSF11 UBAP2 RTF1 DPF2 COL1A1 RPS3 H1-5 RPLP2 RPL23A HSP90B1 TRIM28 SEC63 PUF60 HSPA9 SYNCRIP EWSR1 GTF2F1 CSNK2A2 DIDO1 DEK GNL1 SRSF3 U2AF2 SF3B3 NSUN2 PHGDH S100A9 ZNF579 RPL11 SELENOH SMARCA4 WDR82 H4C1 CCNK BTF3 SLC16A1 CHD4 SUB1 LAMC1 NONO EPB41L5 ATP5MK LRRC59 RPS14 SSRP1 NOLC1 DDX42 GFPT2 LSM14A SRP14 KRT6B AP3B1 RPS11 NPM1 KPNB1 RPL8 RRBP1 U2AF1 RCC2 CPSF6 PCNA RPS3A TMA16 HNRNPDL SERPINH1 FABP5 DDX46 GTF2F2 RPL24 HDGFL2 TIMM44 PIN4 SERBP1 RPL19 SHMT2 KPRP DDX5 HNRNPC RPS24 RPS5 TSR1 PPIL4 RPS17 UBAP2L DR1 DPP6 EIF3B LUC7L3 HSD17B4 SFPQ MFGE8 SF3B1 G3BP1 HNRNPU RPS28 HDGFL3 EIF4B HTATSF1 EIF3A MSH6 EIF6 PKM ILF2 APEX1 SLC25A5 SBNO1 NUCKS1 ZC3H4 RPS8 HMGB2 BUD23 PARP1 RPL12 AP3M1 LUC7L2 TCOF1 FASN EEF1G SLC25A1 SREK1 CIRBP KIFC1 RPS4X SMARCB1 HNRNPH1 GAPDH HNRNPL IWS1 HMGA1 SF3B4 MRTO4 DSP HSPB1 TGS1 PAM16 MAP7 SRP68 FADS2 DDX17 SULT2A1 NFATC2IP COL1A2 RPS7 ILF3 PSIP1 SUPT16H RPL13 NACA EIF3D SNRPD2 NUCLEOLIN COXFA4 SRRT IGL ZNF778 MCM3 RALA HNRNPD HMGB3 CBX5 CTR9 RPL18 SRBD1 TCP1 AP3D1 ALYREF KHDRBS1 EIF2S1 SCAF8 FUS SF3B6 YBX1 TJP2 RPS15A RPS13 HMGA2

Column: mmc6.xlsx-Eif3B-co-IP-Unnamed_8
Caption: Multimedia component 6
Genes (24): EIF3A RPS2 RPS19 RPS5 EIF2S1 RPS3 RPS14 RPS13 RPS24 RPS15A RPS17 RPS11 EIF3B RPS8 RPS6 RPS7 EIF3D RPS3A FAU EIF3I RPS28 RPSA EIF3M RPS4X

Column: mmc5.xlsx-hESC_redoxome-Unnamed_1
Caption: Multimedia component 5
Genes (1575): COL4A2 MRM3 RFC2 THOC6 MRPL17 IVD SMN1 RPL8 PRPF4 FAM76B CELF2 OTUB1 PARK7 RAB7A CCT5 ATXN10 COPG1 TLK1 RANBP3 PPWD1 NUMA1 NASP STEEP1 SNRPF SF3B3 DCUN1D1 RFC4 PSMC4 IGFBP2 UCHL1 HNRNPA2B1 CNBP TBL3 AKR1A1 PDHB CAP1 SEC13 KIF2A PPM1A KPNA2 PRMT5 PES1 WDR89 SQSTM1 SNRPC RSL1D1 LPP TRAP1 CLUH LAMTOR5 NMD3 GRWD1 XPOT RPP25L FASTKD4 YWHAB GTF3C4 DDX1 STT3B PSMD9 CCT3 IMPDH2 PATZ1 NTMT1 CAPN1 RPL18 DHX9 NOSIP TATDN1 EEF1D COL4A1 EIF4EBP2 NUFIP2 CCDC97 SRP54 RHOA DDX5 RRBP1 SMAD4 CYC1 ARCN1 MTREX PINX1 UTP6 CASP3 TOMM70 GSPT2 FIS1 RBM14 GLDC STRAP TPP2 CCT8 CHCHD2 MATR3 DCTN2 NUP155 TBCA HNRNPA3 PGP NLRP2 MTHFD1L PUF60 MCMBP NUDC TTC1 SERBP1 RPL7 ATP2A2 STT3A UBE2L3 CLIC4 NAA15 KEAP1 GNL1 FASN GRHPR ZRANB2 HNRNPUL2 GOT2 RTCA ZFR EIF1AD TXLNG PLCB3 GPT2 DLGAP5 ADAR PPAT EIF1 LIMD2 UQCRC1 SH3GL1 ETF1 SMAD2 CTNND1 LYPLA2 DDX18 DPF2 ZMYND8 GPC4 BUB1B CAND1 SRP68 MDN1 NUDT5 CCDC47 DSTN PPP4R3A THYN1 BOLA2 ANOS1 SART1 RPL28 CNMD SF3B1 ACSL3 RAC1 HNRNPM DPYSL3 ELOB NDC1 TDP1 RBM4 PRKCSH UBE2N FHL1 FXR2 LIG1 SAP30BP DAG1 MCM3 CDC5L IDH1 KARS1 PAF1 GLS CLIC5 EIF3G PRDX3 NUP85 TUBB2B PCBP1 PTGES3 DYNC1LI2 CHERP ENO1 PSAT1 EWSR1 ZIC2 LIN28A LGALS1 PYCR1 RPS2 CLIC1 GFUS TIMM44 YARS1 ANP32E CCDC86 PDE4DIP HSPA1B CDC16 UBE2I IFI30 EIF3C ACTN1 EEF1B2 CPSF6 PSMD14 FDFT1 PIN1 CNN3 UBA2 DRG1 NOP2 UBE3A AFG3L2 COPB1 CKB UBE2O TRMT10C PDLIM7 SAFB2 GLUD1 GNL3 INPPL1 WDHD1 GTPBP1 SHPK CAPNS1 NANOG RRP12 OGT RPS5 MAP7 PSMC1 COX6B1 UNG TFCP2 PRMT1 SMC1A MANF HSP90AA1 CBX3 ZC3H14 CDCA5 LAMA1 BCKDHB CHCHD3 CHD1 PPT1 SRC DNAJC10 CSTF2 HNRNPUL1 ANKRD17 CBX1 LAMB1 LRRC47 STIP1 PPP2R2D RBP1 RCL1 DPYSL5 PPP4R2 ZFP36L1 MID1IP1 HDAC1 PAPSS1 CUL1 FLNB SMS CPNE3 ARPC1A MTHFD1 XPNPEP1 WDR48 SNRNP200 MED20 CORO1C HMGB1 FXR1 HSPA5 CUL4B PDCD11 SF3B5 DPP3 NKRF ADK HNRNPA0 SMC2 DNAJA3 EIF5 ADAM10 NCBP1 FBL TUBA1A TP53BP1 ZNF483 VCL HCFC1 CKMT1A RPL27A THOP1 PRPF19 LIG3 TAF15 FTSJ3 TTLL12 NCAPG PPP2R5D PPIF NUP205 TMOD3 MSH2 PRPF3 ACSL4 DUT FUS CRKL SRSF3 PHAX PGD LMNB2 PMM2 FBLIM1 RPS27A RIMOC1 CHORDC1 WDR36 AP2B1 NDUFAB1 CSTF1 SON TOP2A ERLIN1 SLK ALPL TXN CHCHD4 GNAI2 NDUFV2 PSIP1 NIT1 HARS1 POLR1C TXNL1 ATP5F1C APOO H3C1 YKT6 ASNS SAFB HNRNPF KATNA1 NRAS G6PD L1TD1 NRDC TSR1 NUP37 TSFM PA2G4 EXOSC7 HSPA8 GNB2 COA4 DYNLL1 NOP56 ACTN4 C1orf174 ISYNA1 PWP2 MAP2K6 GSPT1 CIAPIN1 PAICS APEH GOLM1 BRD8 PDS5A BCCIP PRMT3 RPN1 FGG POLA1 SLIRP RBM12 SNUPN NDRG3 MEMO1 EIF5B ASF1B DDB1 DHX15 RAB18 TRMT61A DDX3X MYO6 LANCL2 ATP6V1B2 PGM1 TXNDC17 VDAC3 PSMD2 SUPT6H DHCR7 XRCC5 SALL2 PPM1B ERO1A COPE YY1 COPS7B EEA1 GOLPH3 IARS1 PTBP2 RCOR2 PYGB ADSL POLD3 VAT1L TKT SFXN1 ATOX1 NDUFS8 ERP44 CCAR2 CDC20 HSPA9 BDH2 CSTB ABHD17B PGK1 RNF2 PGRMC1 SEC23B RBBP4 ANXA5 TUBA1B MRPL37 BRCC3 MAP7D1 DARS1 XPO7 DNMT1 AKR1B1 RPL18A EIF6 F11R VBP1 CORO1B CNN2 MSH6 PSME3 ARL6IP4 CTSC LYAR PSMB1 PSAP STK36 GSTP1 MYL6 TNPO3 RUVBL1 CXADR LYPLA1 EPRS1 MRPL44 SEPTIN7 CDCA7L GEMIN5 ZNF598 EIF4G1 EIF3M PWP1 KRR1 SNU13 YWHAE ZNF622 COA6 MRPL53 KIF1A MACF1 UBE2V1 FAM3C FKBP1A ILF2 AP3M1 CKAP5 NOP58 DDX19A MYL6B HK2 HK1 PAFAH1B1 SORD CACYBP TWF2 CNOT12 AP1B1 POLR3D SRRM2 RPL11 DHX36 SDF2L1 GLOD4 RPL17 NDUFB9 DYNLL2 XAB2 MRPL19 RPLP1 MGST1 ANXA6 PABPC1 HGS CDH1 NSDHL WDFY1 ACTG1 BAZ2A ATG4B TUBB3 RCC1 MDH2 RIF1 KPNA4 CPVL MSN RPS6 PPID DNAJB1 PSMA7 EIF2A CRABP1 EIF3H YJU2 TIMM9 RPS26 PBDC1 CCT7 RHOG NUP50 ESD PGM2 DBN1 RBM34 PPP2CA ATP5F1A NSA2 TIMELESS GFM1 ALDH9A1 DNM1L SNRPD2 SNX27 CDK11A HEATR1 CD81 TIMM13 EHMT1 CCT4 FAHD2A TSLIG3A UBE2E1 IDI1 THY1 CHEK2 TOMM34 PRKDC TRIM71 WDR1 VASP SLC25A24 RPP40 HDAC2 RUFY1 EIF1B UGGT1 ALDH18A1 ZNHIT2 CLU CPSF2 LSM4 UBE2E2 DPYSL2 PELP1 MARCKSL1 DKC1 PSMA1 CECR2 EIF4A1 BSG ADD1 PDHA1 ATP5MF PCBP2 PACSIN3 NCDN FGB NCKAP1 YWHAQ RPL13A SLC1A5 CHLSN BOP1 PSMC6 SRRM1 INTS3 SRPK1 COPB2 GYS1 SGTA TXNDC9 RSF1 KDM1A GALNT7 ACO2 ACTR1A MAPK1 AP2M1 SRSF6 ANXA2 POR SND1 ENO2 RO60 FDPS SMARCC1 RTRAF SLC25A1 PEPD TRIM28 PPA1 GART AEBP2 NPEPPS NLE1 EIF2B2 CLTC SRSF9 CTSD NCAPD2 SFRP1 MYH9 GNPDA1 PSMA4 TSLIG3B PEBP1 GSKIP PSMG2 USP10 NELFE FUBP1 DNMT3A OGFR UBL5 DNAJA2 SRP19 ZC3H15 DDT RIDA EFTUD2 LTA4H CLPX DTYMK SORT1 OLA1 MRPS17 RPLP0 RCC2 CUL4A AARS1 TUBB4A NAA50 ACADM EIF2S1 EIF3L MAK16 PSMC3 NUP153 DNAJC2 DPPA4 EIF4H SLAIN2 PUS1 NIBAN2 DIAPH1 EMG1 MAP4 ZC3H4 UQCRC2 RAD23B DSP XPO1 H3-3A RPL36AL EIF3D HSPH1 RPS17 ETFB FSTL1 HDGF ARMCX3 FKBP4 MMAB HEBP1 GLRX5 STOML2 PSMA6 MAD2L1 MTPN NPM1 PIH1D1 ERP29 RBM25 BZW1 ACAA2 ABHD12 PARP1 TMEM33 MDH1 ENAH RAE1 TGIF1 DDX6 ABRACL RPL14 DNAAF5 SLC25A3 KAT7 RPS4X STAU1 SF3A3 LGMN NAXE MKLN1 DNAJA1 TMED7 BCAT1 SUPT16H PSMD3 HCCS PLEC PPIB PSMC5 EEF1G ELAC2 PLRG1 COPS3 TELO2 CIAO1 TPM4 MCM5 CANX ABCF2 UBA6 TMPO CTCF NCBP2 ZNF326 MCM7 TIMCC PPME1 CUL3 USP5 NARS1 MAPRE1 ARL3 PSMD10 LSM2 DDX17 KIF2C SMC4 U2AF2 WDR12 MRPL27 IPO4 QSER1 LDHB STX7 RPL9 TRIP6 RTF2 DHX30 NDUFV1 PSMD11 PODXL GMPR2 POLD2 RRS1 PPP1R14B DDX10 EML4 NECTIN2 ITGB1 RRP1B DHCR24 ECPAS PHF5A CCT2 AGPS RPL5 TCEA1 EIF5A SEC62 SCFD1 LUC7L2 TMA16 KPNA6 CPSF4 SQLE NPLOC4 HSP90AB1 COMMD7 ALDH7A1 LSS HMBS KIFBP SFPQ PPM1G TRMT112 CUTA METAP2 SNRNP70 OCIAD1 HNRNPK VRTN HNRNPH1 TUBA4A MAP1B COPA ATIC SMARCD1 CARM1 ESYT1 CDC34 ERBB2 GABPA POLR1G ENDOG MORF4L1 FARSB IDH2 METAP1 AAMP GPS1 MTPAP RNF114 TAGLN2 EZR NAT10 FLNA NAP1L4 ITPA PML MYH10 CSTF3 DDX21 SAR1A APEX1 LUC7L AP2A2 PRDX2 HUWE1 THOC3 HYOU1 ACP1 UAP1 NUTF2 LRP1 GGCT NANS FBLN1 PRDX5 FNBP1L PPP1CC GMFB PKM VAPA PPP6C PCK2 CPSF3 PHGDH RACK1 VIM HSD17B4 ALDH16A1 STK26 NACC1 SRP9 AURKC ANAPC5 NME2 RBBP5 ADH5 PTRH2 CPSF1 MIF USP7 LAMC1 RARS1 HNRNPA1 WDR18 RBM17 PREP PAK4 IDE FCF1 ACTR3 SEC24C RPL23 PTCD3 OGA KLHL7 TERF1 SHMT2 RAB2A SSNA1 CZIB DFFA PDLIM1 GTF3C1 MOB4 ORC3 PLPBP POLR1E UBE2K PCMT1 DAP3 UPF1 LSM7 SNRPN ANAPC10 SLC39A14 SUCLG1 SPINT1 PPP4C AHSA1 DDX27 HTATSF1 TM9SF2 PRPS1 THOC7 GPI GLRX3 PDE5A SNRPD3 PFAS SRI TM9SF4 SH3PXD2B NHP2 FAM76A CD59 ZNRD2 DCTN1 UBA3 ARHGAP1 CNDP2 RPSA FARSA RAB21 POLR2I NELFA CSDE1 SSRP1 RNF138 CFL1 NUP98 DNAAF10 RPS11 CTPS2 SOD1 PAK1IP1 CDC37 GCDH MTX2 FABP7 NONO RFC5 TIMM8A DBNL TARDBP ABCF1 HINT1 ADI1 CTSV MRPS18C CELF1 LSG1 MRPL38 LCK OXSR1 ASS1 EXOSC10 HMGB3 SLC25A4 CDK2 VPS28 HMGCS1 VKORC1 GFPT2 TRA2B MCM6 PSMD12 PRKCI FEN1 SRP72 PSPC1 GOT1 XPO5 HAUS4 EIF1AX ECHS1 RBPJ CENPV IGF2BP3 PMPCB HNRNPD PRDX4 BRIX1 FKBP10 TXNDC5 CBR1 SSU72 VCP RPS3A RPS12 NIFK U2AF1 EIF3A GCA PDCD6IP LIN28B ANAPC4 TMT1A USO1 EPB41L2 LARS1 TRMT6 PSMF1 EIF2B4 G3BP2 CSE1L LRBA DNMT3B EIF2S3 ATP2B3 GRPEL1 UBTF PLAA SHMT1 TACC3 PGAM1 GTF2I TLE1 APOE OGDH NUDCD1 OAT WDR43 MFGE8 DNAJC11 ARPC5 DDAH2 MVD HADHA SYNCRIP NUP88 PHF6 BAZ1B DDX39B RBM28 EIF4E SF3A1 NPC2 EIF4G2 PPP2R1A PSME2 TUBA1C CAPZB AK2 WDR3 GMPS MAP1S PITPNB VDAC1 LRPPRC GLG1 RUVBL2 TF FHL2 NDUFS6 LAP3 RPL10A TRMT1 GAPDH UGP2 IRGQ PSMB5 EDC4 OXA1L ZC3H7B TPI1 PRPS2 CDC42 BUD31 IPO7 CDC123 APP TM9SF3 FSCN1 GCN1 GINS1 RBM39 PSMD8 PFKP CARS1 CBX5 LIMD1 ACOT7 QDPR ACIN1 LSM12 H3C15 DDX52 RPL7A CHAMP1 BAG2 SEPTIN11 SMARCB1 TARS1 AIFM1 UFD1 DYNC1H1 TBCC WARS1 HLA-C LMAN2 BZW2 PRIM1 TCERG1 CHD4 UBA1 RPL22 HMGB2 EIF2S2 ATP6V1A ATP1A1 PYCARD DRG2 HSPBP1 ANKS1A CTNNA1 RNPEP NIT2 TIAL1 PNKP APRT HIBADH DLD NLN MCTS1 ELOC GNPNAT1 ZMYM3 KHSRP SPTAN1 VRK1 PPA2 RANGAP1 MRPS25 SPAG7 NUP93 FKBP8 TK1 HNRNPL SNX2 ID1 PXN GNB1 CYP51A1 PFDN5 NSUN2 SEPTIN10 ZCCHC3 RNF7 RPL37A UGDH S100A11 ESF1 LAD1 TUBB8 PFN2 MCM2 GTF3C5 AIMP2 CAPZA1 RPL30 ALDOA ABCE1 LPCAT1 IDH3A MBD3 NSF RPA1 CSK SUGT1 LDHA EPCAM ILF3 ACTL6A HNRNPH2 CCNK GLO1 AAGAB ST13 PPIG ECH1 PGLS MCCC2 DAZAP1 SKP1 RANBP2 PRDX1 POLA2 RPS8 HNRNPR RPS20 HSPD1 EXOSC4 XRN2 AACS PRPF8 RBM47 GSS CBS DDAH1 MYBBP1A FGFBP3 PEX1 PNO1 PPP1CB HSP90B1 TLN1 NLGN4X SDHA RPL4 ADSS2 GCSH IPO5 PSMD6 AGO2 ECD ARPC1B ACAD8 LAS1L ME2 ZNF281 MAPK15 MESD NDUFA10 DDX50 SLC3A2 NUP35 HIKESHI ERH CALR SLC44A2 DLAT DENR YTHDF2 PLS1 RPL24 SMNDC1 RAD21 STX18 KPNB1 PPP2R2A COL18A1 HSPG2 MBOAT7 SPTBN1 DDX39A AGRN PTTG1IP VAT1 EEF1AKMT1 VDAC2 MPG RNH1 TXNRD1 SNRNP40 CAD ZC3HAV1 TPT1 MIX23 NUP160 TCP1 GPX1 GLUL EEF2 UBR7 NID1 PYCR2 BTF3 MACROH2A1 DHPS MRPL1 GFPT1 MCM4 VTA1 PUS7 PSMD13 ATP5PD GNAI3 ELP2 SEPHS1 NUP133 COPS4 NAV1 EIF3I RPS21 CTBP2 ALDH2 TIMM8B RTCB PRMT7 PTBP3 EEF1A1 ECI2 LRRC59 CLNS1A TMX1 PRPF31 HSD17B10 SAMM50 ZNF207 FLOT1 KIF5B DDX46 HNRNPLL CSNK2B FERMT2 PPIA TUFM WDR5 VARS1 SEPTIN9 NAPA NUP214 CSNK2A2 ROMO1 DCAF13 WTAP ZNF428 CSRP2 SRSF1 TMED9 SDHB NXF1 PDS5B EPHA1 GNS RPL36 RPL3 HELLS TNPO1 GTF3C2 PPP1R8 TALDO1 LMNB1 PGM2L1 GLRX AIMP1 PSMG1 CKAP4 GDI2 PLK1 GMPPB RRM1 NCSTN HNRNPDL PRIM2 USP11 IPO9 U2SURP FGF2 ACY1 COPG2 MSI1 CNPY3 SEC24A USP15 TMED1 ITGA6 RTN3 AKAP12 KRAS NAE1 ACLY EXOSC1 WDR77 ZMYM2 MTCH2 PLS3 SPARC GANAB PFKM PSMD4 IARS2 ANXA7 CCAR1 ACTB GALM NAPRT DYNC1I2 PDIA3 NPM3 ACAT2 EPHB4 SLC25A22 SSB GLYR1 PPAN MAT2B USP14 IPO11 TOP1 GNL3L LSM14A UROD YWHAZ THOC2 CSNK1D SLC25A5 MYL12A GNAS F8A1 MTAP CLASP2 RPL10 TPX2 WDR74 NDUFA8 MAT2A MRPL39 GDI1 PTBP1 RPS3 ACTR10 RAN CS POLR2A PPP5C BLMH RANBP1 ASMTL PLEKHA5 USP28 RPL12 JUP HNRNPU EIF3B GJA1 STRBP GRB2 IMP3 HAT1 CMC1 ACTR2 MRTO4 HINT3 ALDH3A2 PLIN3 CDK12 PSMC2 NCAPH IGF2R ANP32A MRPL30 PSMA5 VPS35 GSR RBM22 GAR1 PFKL NAP1L1 IGF2BP1 DHX29 NES IST1 QPRT TOMM40 LUC7L3 FABP5 UBE2M SLTM APOBEC3C CTNNB1 STAG2 OSBPL9 STARD7 MAPK14 CPT2 GET3 PAK1 YWHAG GOPC SRRT RPA3 RPL32 C1QBP GTPBP4 PCBP3 SEH1L ARRB2 PSMD1 TIPRL POLR2B TRIP4 RAVER1 EXOSC8 SEC63 TBCB SMARCA5 AASS RECQL DDX42 PRDX6 PPP2R5E TRIAP1 ARF5 OCIAD2 CTPS1 FHL3 BMS1 YWHAH POU5F1 BUB3 API5 VPS4A LARP1 HSPA4 CNOT1 MDK SNX6 PNP PCNA NAMPT MRPL42 PPIH COLGALT1 POLD1 GRSF1 LLGL1 RNF34 PTN EXOSC9 CYFIP1 MRPL47 GPN3 DHFR LANCL1 SART3 NDUFB7 ADISSP BANF1 DNAJC7 RNASEH2B ILK
